Source: Rummagene, which extracts columns of genes from supplementary tables. Genes are given as human symbols even where the study used another organism, and not in the table's order.

Genes (8): MMP1, MMP10, MMP11, MMP13, MMP2, MMP3, MMP8, MMP9
Column: pone.0047181.s002.docx-0-Gene; pone.0047181.s001.docx-0-Gene
Caption: able to confirm the association with common myopia in our cohort (Tables S1 and **S2**)  Results for all tagged SNPs for each MMP using spherical equivalent (SE), axial length (AL), anterior chamber depth (ACD) and corneal curvature (CC) as the traits. (DOCX)  Click here for additional data file

Paper: PMC3471969
